Paper: PMC3635878
Gene lists read by software from the paper's tables and supplementary files (Rummagene). Names were converted to human gene symbols, whatever the organism studied; row order is not kept.

Column: 1741-7007-11-24.nxml--Unique_human_ortholog
Caption: by simultaneous annexin V (cell surface phosphatidylserine [23]) and propidium iodide (cell viability) staining [2**4**]  Observed apoptotsis-related phenotypes of our HP yeast genes compared with those of their human orthologs-CHTF8MSH2MUS81PPP2R1BTOP1RAD54LSMC3ERCC4LIG4MAD1L1MTAPMLH1CHEK1ASPSCR1
Genes (27): LIG4, SMC2, MLH1, CCNB1, SH3GL1, TSG101, MAD1L1, UBE2R2, STAG1, TST, NCAPG, TOP2B, RAD9A, ERCC4, GSK3A, TOP1, CHEK1, IDH1, MTAP, ASPSCR1, PPP2R1B, CHTF8, RAD54L, MUS81, CNOT6, MAP2K1, MSH2

Column: 1741-7007-11-24.nxml--HP_yeast_gene
Genes (9): TOP1, CHTF8, MLH1, MUS81, SMC3, MSH2, CHEK1, ATRX, RAD1

Column: 1741-7007-11-24.nxml--Human_ortholog
Genes (14): MLH1, MUS81, PPP2R1B, MSH2, MTAP, LIG4, RAD54L, MAD1L1, CHEK1, ERCC4, ASPSCR1, TOP1, SMC3, CHTF8
